Gene lists read by software from the paper's tables and supplementary files (Rummagene). Names were converted to human gene symbols, whatever the organism studied; row order is not kept.

Genes (111): A2M, ACTG2, ADAMTS13, ADIPOQ, AFM, AGT, AHCY, AHSG, ALB, ALDOA, APOA1, APOA4, APOC2, APOC3, APOE, APOH, ARPC2, ARPC4, ASAP2, B4GALT1, BLVRB, C1QB, C1QC, C1R, C3, C4A, C6, C9, CFH, CHTF18, CLEC3B, COL18A1, COL6A1, COL6A3, CPN1, DIAPH1, EFEMP1, ENO1, ENO3, ESCO2, EXT1, F10, F12, F2, F5, FBLN1, FERMT3, FETUB, FSIP1, GC, GPX3, GSN, HAO1, HPX, HSPA8, IGFBP1, IGFBP2, IGL, ITIH1, ITIH2, ITIH4, KLKB1, KNG1, KRT1, KRT10, KRT14, KRT18, KRT6A, LAMA2, LBP, LDHAL6B, LDHB, LRG1, ME1, MGP, MST1, OLFML3, P4HB, PCLO, PCOLCE, PF4, PGAM2, PGK1, PGM1, PLG, PPIA, PRG4, PROC, PROS1, QSOX1, RUFY3, S100A12, S100A8, SAA4, SCN2A, SELENOP, SERPINA1, SERPINA5, SERPINB6, SERPINC1, SERPIND1, SERPINF2, SERPINH1, TF, THBS1, TKT, TNS4, TTR, VCL, VTN, XPO1
Column: eh5c00097_si_002.xlsx-Table_S1-Unnamed_2

Paper: PMC12723541
